Paper: PMC12753198
Gene lists read by software from the paper's tables and supplementary files (Rummagene). Names were converted to human gene symbols, whatever the organism studied; row order is not kept.

Column: IID3-13-e70315-s001.docx-0-Gene
Genes (13): CCL13, CCL17, CCL18, CCL2, CCL22, CCL3, CCL4, CCL5, CCL7, CCL8, CXCL10, CXCL12, GAPDH

Column: IID3-13-e70315-s002.xlsx-Sheet1-Unnamed_2
Genes (174): ALK, ANLN, APMAP, ARCN1, ARF5, AURKAIP1, AXL, BAP1, BCAP31, BRD4, CALR, CALR3, CALU, CCNF, CDC42, CDK9, CEBPB, CFTR, CISD2, COLQ, COPA, COPB1, COPB2, COPE, COPG1, COPG2, COPZ1, COX14, CPSF3, CPSF4, CPSF6, CPSF7, CPT1C, CSTF2, CSTF3, CTDP1, CUL3, DDR2, DHRS7, DPP4, DTNA, E2F4, ECT2, EDA, EFEMP1, EMC1, EMC2, EMC8, EPHB2, ERBB2, ERP44, ESR1, ESYT1, ESYT2, FBXO22, FBXO6, FCF1, FGFR1, FLT3, FOXA3, FOXG1, FOXL2, FOXP3, FOXS1, FSCN1, FURIN, GANAB, GLI1, HACL2, HELZ, HNRNPC, HRG, HSCB, HTT, IGF1R, IRF7, IRS4, KCNC3, KIF14, KSR1, LMTK1, MCFD2, MECOM, MED9, MET, MGST3, MLF2, MYC, NBAS, NDC1, NR2C2, NR3C1, NSDHL, NUCB2, OGT, P4HA1, P4HA2, P4HB, PARD6B, PDCD6, PDCD7, PDIA4, PDZD8, PEF1, PIMREG, PPIP5K2, PRC1, PRDX4, PRKN, PSD3, PSKH2, PTK2, RAF1, RBM12, RBM14, RBM39, RBM8A, RCN1, REEP5, RHOA, RIPK4, RNF41, RNPC3, RTN2, RTN3, RTN4, SACM1L, SAMD1, SCFD1, SCYL1, SCYL3, SENP3, SF3A1, SF3B1, SF3B4, SF3B6, SNRPA, SNRPD2, SNTB2, SOX2, STAM2, SUMO2, SYMPK, SYNE3, SYVN1, TCTN1, TCTN3, TECR, TEX10, TIGD5, TKT, TMED2, TMED5, TMX1, TNIP2, TOMM22, TOP1, TOP3B, TTC28, TYRP1, UBA5, UBE2M, UBE2O, UBL4A, UTRN, VAPA, VAPB, WASL, WDR11, WDR33, WDR77, WWOX, YLPM1, ZW10
